Paper: PMC12774604
Gene lists read by software from the paper's tables and supplementary files (Rummagene). Names were converted to human gene symbols, whatever the organism studied; row order is not kept.

Column: jkaf277.nxml-Table_2-Nearest_Gene_s
Genes (7): CADM2, STAG1, MFHAS1, RBFOX1, NT5C2, CRB1, BAG6

Column: jkaf277.nxml-Table_3-Gene; jkaf277.nxml-Table_3-Gene_Name
Genes (7): PRAG1, FAM167A, DEFB134, STIMATE, MTMR9, SFMBT1, ERI1

Column: jkaf277.nxml-Table_4-Gene; jkaf277.nxml-Table_4-Gene_Name
Genes (9): CCDC180, NUBP2, MIA2, ABCC3, PRG2, NWD2, SMAGP, DAND5, SPIRE1
